Source: Rummagene, which extracts columns of genes from supplementary tables. Genes are given as human symbols even where the study used another organism, and not in the table's order.

Genes (58): FBXO30 FBXL20 FCGR1A FBXO21 FBXW5 FBXO36 FBXW7 FAU FCER2 FBLN7 FBXW9 FBXL18 FCF1 FBXO42 FBLN1 FBXL2 FBXL22 FBXO38 FCGBP FCAMR FBXO32 FBXL12 FBXO2 FAXC FBLIM1 FBXL5 FBXW2 FBXO11 FBP1 FBL FBXO46 FCGR2A FBXO34 FBRS FBXL15 FBP2 FBXO4 FBXO33 FBF1 FBXL13 FBXO6 FBXL8 FBN2 FBXO16 FBXO31 FBN3 FBLN5 FBXL6 FBXO7 FBXO22 FAT4 FAXDC2 FCER1G FBXO28 FBXW4 FBLN2 FCGR2B FBXO44
Column: j_biol-2022-0528-S1.pdf-58-FAT1
Caption: Supplementary Table 1

Genes (58): FGF18 FEN1 FGF5 FGF11 FGD4 FEM1A FCHSD2 FGFR3 FGFR1 FEM1B FEV FGFRL1 FDX1 FECH FGFR2 FERMT1 FGF12 FH FFAR4 FGL2 FCRLA FGR FGD2 FCN3 FCRL2 FERMT2 FCHO1 FDCSP FER FCRL5 CEP43 FGD6 FGFBP1 FCHSD1 FDFT1 FGD5 FES FEZ1 FCGRT FGGY FGF17 FGF7 FGF2 FGFR1OP2 FCHO2 FCRL3 FCN1 FGD3 FGF20 FGD1 FGF9 FGA FEM1C FERMT3 FEZ2 FGFR4 FGFBP3 FGF10
Column: j_biol-2022-0528-S1.pdf-59-FCGR3A
Caption: Supplementary Table 1

Genes (58): FLOT1 FHL1 FLNA FMNL2 FMO3 FKBP7 FIGNL1 FJX1 FLT4 FIBP FMNL3 FKBP5 FKBP14 FLYWCH1 FKBP10 FIGN FKBP2 FIS1 FKBP3 FLT3 FKTN FHL3 FHL2 FIP1L1 FKBPL FKBP11 FLII FITM1 FLVCR2 FICD FIBCD1 FMO2 FILIP1L FMO1 FILIP1 FMNL1 FHOD1 FHIT FLAD1 FLNC FIZ1 FHL5 FKBP4 FKBP8 FKBP9 FHOD3 FLI1 FIG4 FLVCR1 FKRP FLT3LG FLCN FKBP1B FITM2 FLYWCH2 FLRT2 FLNB FKBP1A
Column: j_biol-2022-0528-S1.pdf-60-FHDC1
Caption: Supplementary Table 1

Genes (58): FOXQ1 FOXD3 FOXD1 FOXS1 FNTA FOXRED2 FN1 FOXO1 FOXD2 FOXJ1 FNDC8 FOXC2 FOXK2 FOLR1 FNDC1 FOS FOLR3 FNDC9 FOLR2 FMO5 FOXF2 FMOD FNBP1L FOXA2 FNTB FNDC5 FOXN3 FOXN2 FOXJ3 FOXO4 CEP20 FNIP1 FOCAD FNBP4 FOSL2 FOXRED1 FOXH1 FOSB FOXC1 FOXJ2 FNDC4 FOXD4 FPGS FOSL1 FOXK1 FPR1 FOXA3 FN3K FPR3 FNBP1 FOXF1 FOXP4 FOXA1 FNDC3A FOXP1 FOXP2 FOXM1 FOXO3
Column: j_biol-2022-0528-S1.pdf-61-FMO4
Caption: Supplementary Table 1

Genes (58): FRS3 FUT4 FUBP3 FZD8 FRMD4A FUCA1 FRMPD1 FREM1 FSCN2 FRY FRYL FSD1L FUNDC1 FXN POFUT3 FUBP1 FCSK FXR1 FXR2 FRG1 FST FZD1 FYTTD1 FXYD3 FTSJ1 FUZ FRMD8 FSCN1 FRAT1 FXYD5 FSTL5 FRAT2 FSTL3 FTO FTCD FRMD6 FXYD6 FURIN FUS FUT3 FZD3 FYN FZD4 FSTL1 FRRS1 FRZB FXYD7 FZD2 FRRS1L FSIP2 FREM2 FTL FRK FUT2 FRS2 FXYD1 FZD5 FZD7
Column: j_biol-2022-0528-S1.pdf-62-FRAS1
Caption: Supplementary Table 1

Genes (58): GCAT GBGT1 GCC2 GATA2 GATB GAS2L2 GATAD1 GAS6 GEM GBP3 GBE1 GAS2L3 GCNT3 GBP2 GBF1 GCSH GCNT2 GBP5 GBA2 GDPD1 GDF15 GATM GCGR GCNT1 GDPD5 GCLC GDAP2 GEMIN5 GAST GDF11 GEMIN2 GDF10 GCC1 GEMIN4 GCDH GBP1 GATAD2A GBP4 GBA3 GEMIN6 GDPGP1 GCHFR GC GDE1 GATC GAS1 GDAP1L1 GATA4 GATA6 GBA1 GATA5 GDAP1 GATAD2B DRC4 GAS2L1 GDI2 GCSAML GCA
Column: j_biol-2022-0528-S1.pdf-64-GART
Caption: Supplementary Table 1

Genes (58): GHITM GHRL GFM2 GGA2 GIMAP1 GIT2 GINS2 GGA3 GKAP1 GIGYF1 GJC1 GFOD2 GET4 GEMIN8 GHR GIMAP4 GIP GJB6 GGT5 GFM1 GGPS1 GIMAP6 GJA1 GK2 GK5 GGNBP2 GFRA1 GJB1 GIMAP8 GFRA2 GGT6 GINS3 GINS4 GIGYF2 GFPT2 GID4 GIT1 GHDC GGH GIN1 GJA5 GIMAP7 GEN1 GK GGA1 GID8 GFRA3 GFI1 GIPC1 GFPT1 GFOD1 GIPR GGCX GJC2 GJA4 GGT7 GKN1 GJB2
Column: j_biol-2022-0528-S1.pdf-65-GEMIN7
Caption: Supplementary Table 1

Genes (58): GLIS1 GMEB1 GLA GNB2 GNA11 GLI2 GNB1 GNA15 GLDC GLOD4 GNAI1 GMDS GLMP GLT8D1 GLUD1 GMPPA GLIPR2 GLG1 GM2A GMFB GNAQ GLIS2 GLCE GLIPR1 GMCL1 GLRX5 GLI3 GLO1 GLRX GLMN GLT8D2 GLTP GMPR GNB1L GNA12 GLYCTK GMIP GLB1 GLRX3 GNAI2 GLP1R GLI1 GNA13 GNA14 GMPR2 GLRX2 GLS GMNN GNAS GNAO1 GLE1 GLCCI1 GLB1L2 GLDN GNAT1 GNAL GNAI3 GMEB2
Column: j_biol-2022-0528-S1.pdf-66-GKN2
Caption: Supplementary Table 1

Genes (58): GNG10 GNB4 GOLGA1 GOLGB1 GNL3L GPANK1 GOLT1A GNPDA1 GNG2 GOLGA7 GOPC GOLGA3 GNPTG GOLGA7B GPBAR1 GP2 GP9 GPAA1 GOLIM4 GPALPP1 GORASP2 GOLPH3L GPATCH11 GNPTAB GOLM1 GPA33 GOLGA4 GOSR1 GNG7 GNG3 GPATCH8 GNL3 GOLGA6A GOSR2 GNS GPATCH3 GORASP1 GOLGA2 GOLPH3 GNGT2 GNG5 GPBP1 GPATCH2 GNL2 GPATCH2L GOLGA8A GNPNAT1 GNRH1 GON4L GPATCH4 GNPAT GNG11 GNG12 GNL1 GPAT2 GPATCH1 GOT2 GOT1
Column: j_biol-2022-0528-S1.pdf-67-GNB3
Caption: Supplementary Table 1

Genes (58): GPR34 GPR27 GPSM2 GPSM3 GPR68 GPN3 GPR108 GPR52 GPNMB GPR180 GPR153 GPR20 GPR137 GPC4 GPC6 GPR137B GPD1 GPR155 GPRIN2 GPR75 GPR18 GPRC5A GPC3 GPR135 GPC2 GPR132 GPR55 GPM6B GPSM1 GPC1 GPR65 GPR176 GPR183 GPRC5B GPRIN1 GPN2 GPR162 GPI GPS1 GPR37L1 GPKOW GPR4 GPR3 GPT GPHN GPR84 GPT2 GPS2 GPD1L GPR157 GPR173 GPR21 GPCPD1 GPR107 GPR63 GPR146 GPN1 GPRIN3
Column: j_biol-2022-0528-S1.pdf-68-GPBP1L1
Caption: Supplementary Table 1

Genes (58): GSPT2 GRK5 GSTA1 GRK6 GRB10 GSDMB GSTM1 GSTK1 GSE1 GSR GRIN2D GREB1 GRSF1 GSTT2 GPX7 GRHPR GSG1L GPX3 GRWD1 GPX8 GSTO1 GSDMD GRTP1 GTF2A1 GRIPAP1 GRAP GRB7 GRIN2C GRAMD1A GRAP2 GRIK3 GSK3B GSTP1 GRPEL2 GSTZ1 GSAP GREM1 GSTM3 GRAMD4 GRN GRHL1 GSTM5 GSTA4 GSTCD GRM2 GRINA GRM3 GRPEL1 GRIK5 GSKIP GSK3A TAMALIN GPX2 GSS GSN GPX4 GSTO2 GRM8
Column: j_biol-2022-0528-S1.pdf-69-GPX1
Caption: Supplementary Table 1

Genes (58): GTPBP6 GTPBP3 GZMB HADH GTF2H1 H2AJ GTPBP8 GTF2I GUCY2C H2AX GTF3C5 MACROH2A2 GTF2H2 HACE1 GYG2 GYG1 GUCY1A2 GTF3C3 GTF2H5 GYS1 GTPBP4 GULP1 GTF3C4 H2AZ2 GUK1 HAAO GTPBP2 GUCD1 GXYLT2 GUCA2A GZMK GZMA HABP4 GYPC GUF1 GTF3C2 HACL1 H1-10 GZF1 GUSB GTF2F2 HABP2 H3-3B GTF2B GTF2E2 GZMM GTF2H4 GTF2F1 GUCA1B H2BC12L MACROH2A1 GTF3C1 H6PD GTPBP1 H2AZ1 H3-3A H1-7 GZMH
Column: j_biol-2022-0528-S1.pdf-70-GTF2A2
Caption: Supplementary Table 1

Genes (58): HDHD2 HCLS1 HAUS7 HDGF HAUS1 HAND2 HDDC2 HCN3 HBEGF HEATR6 HBB HAVCR2 HDAC3 HCK HCCS HAUS4 HAP1 HDAC1 HAX1 HDAC2 HDC HCFC1 HDDC3 HCRT HAPLN3 HAUS6 HAPLN1 HAUS2 HEATR5B HDAC10 HDAC4 HCAR2 HAUS3 HEATR1 HCFC1R1 HDLBP HDAC8 HDAC7 HCAR1 HEBP1 HAUS8 HADHB HCN2 HARS2 HBZ HDAC5 HAS2 HDAC6 HAND1 HAGH HAS1 HDHD3 HDAC11 HBS1L HAMP HDAC9 HARS1 HCST
Column: j_biol-2022-0528-S1.pdf-71-HADHA
Caption: Supplementary Table 1

Genes (58): HS1BP3 HOXA2 HR HOXA13 HSD17B14 HSD17B1 HOXB13 HPGD HP1BP3 HOXA6 HS3ST2 HSD17B4 HPS3 HPS6 HRCT1 HSBP1 HPRT1 HPCAL1 HS3ST3B1 HPGDS HS6ST3 HOXC10 HOXA7 HOXB7 HSD17B12 HOXC4 HPS4 HSD11B2 HS3ST3A1 HOXB2 HSD17B7 HPS5 HOXA3 HPS1 HOXA5 HOXC5 HSD17B2 HSD11B1L HOXB9 HSD17B11 HSD17B3 HPCAL4 HS2ST1 HOXB5 HOXA4 HSD11B1 HOXC11 HPCA HOXB1 HSD17B10 HSCB HSD17B8 HOXA11 HOXB8 HRH2 HOXD12 HS3ST1 HSD17B6
Column: j_biol-2022-0528-S1.pdf-75-HOOK3
Caption: Supplementary Table 1

Genes (58): HTATIP2 HSF2BP HSPA14 HSPA12B HSPA5 HSPB8 HSPA1A IARS1 HSDL2 HSPBAP1 IFT25 HYI ICA1 HSH2D HTRA2 HSPA12A HYPK HYAL3 HSP90AB1 ICAM2 HSPA8 HSPA4L HYLS1 HSPBP1 HSPE1 HSPA1L HTR2A HTATSF1 HSPG2 HSPB2 IBA57 HTR2B HUWE1 HUS1B HSF1 HSP90B1 HYOU1 HSF2 HSP90AA1 HSPB1 HSPA4 HSPA9 HSPA13 HYAL2 IARS2 HVCN1 HSPH1 HSPB3 HSPB6 HTR7 IBTK HSPA2 HTRA1 IAH1 HUS1 HYAL1 HTRA4 HSPA1B
Column: j_biol-2022-0528-S1.pdf-76-HSD3B7
Caption: Supplementary Table 1

Genes (58): IFIT3 ICOS IFT140 IDH1 IER3 ID3 ID4 IFIH1 IER3IP1 IDE IFI16 IDH2 IFIT2 IFT27 IFNLR1 IDH3B ICOSLG IFRD1 ICMT IFI44L IER2 IER5 IFNL1 IFNAR2 IFITM1 IFT46 IFI6 IFI35 IFT57 IFT74 IDH3A IFNA8 IFI30 ICAM4 IFNAR1 IFT88 CILK1 IDH3G IDO1 IDI1 IFT172 IFT52 IFIT1 IFNL3 IER5L IFITM3 IDUA IFT122 IDS IFFO1 IFNGR2 IFT43 ID1 IFI44 IFI27 IFI27L2 ICE2 ID2
Column: j_biol-2022-0528-S1.pdf-77-ICAM3
Caption: Supplementary Table 1

Genes (58): IGSF21 IL11RA IL15 IL15RA IGF2BP3 IGFBP3 IKZF5 IL17D IGFBP5 IK IL17RE IL18 IL17C IL10 IGDCC3 IGSF5 IKZF3 IL17RA IL10RA IL18RAP IGSF8 IL18BP IL10RB IL17RB IGSF3 IGFBP6 IGFBP4 IL11 IKZF4 IGSF9 IGFN1 IKBKG IGFBP7 IGFALS IHH IGF1 IGIP IGFLR1 IKBKE IGSF6 IKZF1 IL1A IL18R1 IGFBP2 IGHMBP2 IL17RD IL12RB1 IKBKB IL13RA1 IGFL1 IKBIP IL17B IGF2BP2 IGF1R IGF2R IL1B IGFBP1 IGDCC4
Column: j_biol-2022-0528-S1.pdf-78-IGBP1
Caption: Supplementary Table 1

Genes (58): IMP3 IMPDH2 IL6ST HACL2 IL6 ILF2 IMP4 INPP4B IL2RA IL6R ILF3 INO80C IMPA1 IL34 INO80 INO80B IL4I1 INF2 IL36R IL23A ING5 INPP5B ING2 INO80D INCENP IMMT ING3 IL2RG INIP ING1 INMT IMPACT IL1RAPL1 INO80E BPNT2 IL7R IL33R IL3RA IMPG2 INPP1 IMPDH1 IL27RA INPP4A IMPA2 IL2RB INHBB ILDR1 IL20RA IL32 IMMP2L INHBA INHA INPP5A IL1RN ILKAP IL4R ING4 IL21R
Column: j_biol-2022-0528-S1.pdf-79-IL1R1
Caption: Supplementary Table 1

Genes (58): IQGAP3 INTS10 INTS9 IRF2BP2 IRGQ IPCEF1 IPO9 IPO11 IRF2 INTS12 IQSEC2 INSIG1 IRAK1 INTU IRF2BPL IRAK1BP1 IRF1 IQCK IRF5 INTS8 IQCC IPO4 INSM2 IQGAP1 IRF3 INSM1 INTS4 INTS1 IQSEC3 IQGAP2 IP6K3 INPPL1 IPO7 IRF9 IP6K2 INPP5E INVS INTS7 INS IPO13 INTS3 IRAK4 INPP5J IRF4 INTS2 INTS6 IRF7 IPO8 IP6K1 IRAK3 IREB2 IRAK2 IRF8 IRF2BP1 IQCE IQSEC1 DRC10 IRF6
Column: j_biol-2022-0528-S1.pdf-80-INPP5D
Caption: Supplementary Table 1

Genes (58): IRX5 ITPRIP ISG15 ISCA1 ISLR2 ITGAL ITGB4 ITGB1 ITGAE ITGB1BP2 ITGA8 IRX1 ITPK1 ITM2B ITM2A IRX3 ISY1 ITCH ITGA5 ITGB2 ITPR2 ITGA2 ITPR1 ITPKA ITPA ITGB6 ISOC1 ITGBL1 ISG20L2 ITGB1BP1 ITGB7 ITK ITPKB ISOC2 ISLR ITGAX ISCA2 IST1 ITIH4 ITPR3 ITGA7 IRX2 ITLN1 ISCU ISG20 ITGA11 ISYNA1 ITGA6 ITGB3BP ITGB8 ITIH2 ITGA10 ITM2C ITGA1 ITFG1 ITIH5 ITGB5 ITGAV
Column: j_biol-2022-0528-S1.pdf-81-IRS1
Caption: Supplementary Table 1

Genes (58): JMJD1C JAK1 JPH1 JRK JMY JAM3 KANK3 JOSD2 KBTBD2 KANK4 KBTBD3 KANSL2 KAZN JUNB KBTBD4 JAG1 KAT6A KATNBL1 JMJD4 JUP KARS1 KALRN JPH3 KATNAL2 JAK2 KANSL3 KAT6B KBTBD12 KAT8 JADE3 KBTBD11 IVD JARID2 KANK2 KANSL1 JAM2 KANK1 JTB JAZF1 KATNAL1 JADE1 JADE2 JPH2 JAK3 KAT2A JUN KAZALD1 JOSD1 KATNA1 JUND IWS1 ITSN2 JMJD8 IVNS1ABP JRKL JAG2 KAT5 KATNB1
Column: j_biol-2022-0528-S1.pdf-82-ITPRIPL2
Caption: Supplementary Table 1

Genes (58): KCNN4 KCNMA1 KCNIP3 KCNE3 KCNJ8 KCNJ10 KCTD6 KCNH3 KCNA5 KCNH6 KCNC3 KCNG1 KCNE2 KCTD1 KCNK17 KBTBD8 KCMF1 KCTD18 KCTD15 KCTD11 KCNMB1 KCNQ4 KCNH8 KCND1 KCTD14 KCNIP1 KCNF1 KCNN1 KCNS3 KCNK5 KCNT1 KCNN3 KCNAB2 KCTD17 KCNJ5 KCTD21 KCTD5 KCTD10 KCNK6 KCNC4 KCNK3 KCNT2 KCTD13 KCNK12 KCNMB4 KCNIP2 KCTD3 KCNAB3 KCNMB2 KCNK1 KCNE4 KCTD20 KCNQ1 KCNB1 KCNJ3 KCNMB3 KCNS1 KCNJ13
Column: j_biol-2022-0528-S1.pdf-83-KBTBD7
Caption: Supplementary Table 1

Genes (58): KDELR1 KHDRBS3 KIAA1217 ELAPOR1 KDM5C KIAA0513 KIAA0319L BLTP2 KIAA0930 KCTD9 KIF12 KIDINS220 KDELR3 KDM3B KDM1A POGLUT2 KIAA1328 KIAA0753 KIF13B KHNYN KHSRP KATNIP KDM6A KIAA1143 DENND11 KDF1 KDM3A KIAA0586 KIAA0319 BRD10 KEAP1 KDELR2 KIAA1755 KIF14 KEL KDM5D ELAPOR2 GARRE1 KHK KIF11 CRACDL KIAA2013 NHSL3 POGLUT3 KDSR KDM5B KIF15 KHDRBS1 KDM6B KDM4A KIAA1958 KDR KDM4C KIAA1549L PRORP KDM1B KDM4B KIAA1191
Column: j_biol-2022-0528-S1.pdf-84-KCTD7
Caption: Supplementary Table 1

Genes (58): KLHDC10 KLHDC9 KIR3DL1 KIF1B KIF1C KLF6 KLF13 KLF10 KITLG KLHDC8B KIF17 KLF15 KIR2DL3 KIFC2 KLF9 KLF2 KIF5A KIF2C KIF20B KIF23 KLC4 KLF5 KLF11 KIF7 KIFC1 KIR3DL3 KLC1 KLF16 KIRREL3 KIF6 KLF4 KIF9 KIF21A KIFAP3 KIF18B KLHDC3 KLHL13 KLHL11 KLF7 KIF5C KIF3C KIR2DL1 KLF3 KIF27 KLC2 KLHL15 KIZ KIF4A KL KIF20A KIN KIF3B KLHDC4 KLHDC2 KIF5B KIF21B KLF8 KIF1A
Column: j_biol-2022-0528-S1.pdf-85-KIF16B
Caption: Supplementary Table 1

Genes (58): KRT15 KLHL8 KRT5 KMT2E KMT2A KLRG1 KLHL21 KLHL22 KLHL3 KMT2B KPNA4 KRT27 KPNA2 KNCN KRABD3 KLK4 KRT20 KLK10 KLK1 KNDC1 KMT2C KRR1 KRI1 KLKB1 KREMEN1 KLRB1 KPNB1 KLHL25 KRT18 KLK12 KNOP1 KRT222 KLK7 KLRF1 KLHL23 KRT16 KRT10 KMT2D KNTC1 KRT13 KLHL36 KLHL26 KRT14 KRABD2 KLHL35 KRT19 KLHL42 KLHL9 KPTN KRT3 KREMEN2 KRT23 KPNA6 KRT17 KRCC1 KLK11 KLHL28 KRT24
Column: j_biol-2022-0528-S1.pdf-86-KLHL20
Caption: Supplementary Table 1

Genes (58): L3MBTL2 LANCL1 KTI12 LAMC2 LAMTOR1 L1TD1 LAPTM5 LAGE3 LAMTOR5 KRT6B KRT8 KSR1 KRT78 LAMB3 LAMB1 LAMA3 LAMP2 LAP3 KRT79 LAMA4 L3MBTL4 LACTB2 LAD1 KY KRT86 LARP1 L3MBTL1 LAMC3 LAMP5 LAMTOR2 LAMA5 LACC1 LAMTOR4 LAG3 KRT73 KRT9 KRTCAP2 LAMB2 LAMA2 LAIR2 KYNU L3MBTL3 KRT7 KRTAP3-2 LAPTM4A KRT80 KXD1 LAMP3 LANCL2 LAPTM4B L3HYPDH L1CAM KRT81 KRTAP3-1 LAMTOR3 KTN1 LACTB LAIR1
Column: j_biol-2022-0528-S1.pdf-87-KRT6A
Caption: Supplementary Table 1

Genes (58): LBR LENG9 LCP2 LGALS2 LCMT1 LGALS9 LCOR LDLRAD4 LCA5 LEP LARP4 LEAP2 LEFTY2 LGALS1 LATS2 LDLR LASP1 LARP7 LCA5L LAX1 LARP4B LENG1 LETM1 LDHB LAS1L LCAT LDLRAP1 LARS1 LCK LARP6 LCN2 LARS2 LETMD1 LBH LATS1 LDHA LCP1 LEMD3 LDB2 LDLRAD3 LENG8 LCLAT1 LEPROTL1 LGALS3BP LCMT2 LGALS3 LGALS13 LEPROT LFNG LGALSL LAT LDOC1 LAYN LEMD2 LAT2 LCNL1 LGALS12 LGALS4
Column: j_biol-2022-0528-S1.pdf-88-LARP1B
Caption: Supplementary Table 1

Genes (58): LHX6 LMF2 LIMD2 LHPP LIN54 LILRB1 LILRA6 LIFR LIMK1 LLGL2 LILRB5 LIG3 LIPH LIX1L LIMA1 LIF LLGL1 LIPA LILRB4 LIN9 LIME1 LIPF LIMD1 LINGO1 LGMN LIG4 LGSN LMAN1 LGR5 LIMS2 LGI4 LIMCH1 LKAAEAR1 LMBRD1 LIPT1 LMAN2L LIAS LIN28A LGR4 LIG1 LIN7A LIMS1 LMLN LHFPL2 LILRA2 LIN52 LMBR1 LILRB2 LITAF LMF1 LMAN2 LMNA LIPG LIMK2 LIN37 LMCD1 LIPC LIN7B
Column: j_biol-2022-0528-S1.pdf-89-LGI2
Caption: Supplementary Table 1

Genes (56): LPAR5 LPCAT4 LONRF2 LNPEP LRIG3 LPP LOXL4 LPAR1 LPCAT2 LRP1 LPL LRPAP1 LRP11 LPIN2 LPCAT3 LONRF3 LRFN2 LMOD1 LPCAT1 LRPPRC LPAR6 LMNB2 LRG1 LRCH4 LMTK2 LRIG1 LRCH3 LNX2 LRP8 LRIF1 LRIG2 LOX LRFN3 LRP10 LPGAT1 LRCH2 LOXL3 LOXL1 LRP5 LRFN4 LPAR2 LMNTD2 LPIN1 LRP3 LRP4 LMO7 LRAT LRBA LMO1 IRAG2 LONP1 LPAR4 LONP2 LPIN3 LMO4 LONRF1
Column: j_biol-2022-0528-S1.pdf-90-LMNB1
Caption: Supplementary Table 1

Genes (57): LRRC20 LRRK2 LRRC37B LRRC31 LRRC75A LSM8 LSM14A LRRC8A LSM11 LRRC28 LRWD1 LRRC71 LSMEM1 LSMEM2 LRRC49 LRRC61 LSM5 LRRC15 LRRFIP1 LRRC2 LSM7 LRRC8D LRRC75B LRRC73 LRRC37A LRRC45 LRRFIP2 LRRC59 LRRC8C LSAMP LRRC41 LSR LSP1 LSM1 LRRN4CL LSG1 LRRK1 LRRTM4 LRRC66 LSM14B LRRC1 LRRC14 LRRC23 LRRC56 LRRC42 LRRC18 LRRC57 LRRC32 LSM10 LRSAM1 LRRC17 LRRC25 LRRN1 LSM6 LSM3 LSM2 LRTOMT
Column: j_biol-2022-0528-S1.pdf-91-LRR1
Caption: Supplementary Table 1

Genes (57): LYVE1 LYRM4 LYPLAL1 LTA LUC7L LYSMD3 LYSMD4 LTBP3 LTV1 LTF LYSMD2 LYPD5 LST1 LYNX1 LTA4H LYPD6B LYRM1 CFAP91 LYPD6 MACF1 LZTFL1 LY6G5C LY6H LYPLA2 LTBP1 LY86 LYRM2 LZTS3 LURAP1 M6PR LZTS1 LUM LY6D LZTR1 LYZ LYSMD1 LTBR LTB4R LTC4S LY6E LUZP1 LUZP2 LZIC LTB4R2 LYN LZTS2 MAD1L1 LTBP4 LXN MACROD2 LY96 LYAR MACROD1 LY9 MACC1 LYRM9 LTB
Column: j_biol-2022-0528-S1.pdf-92-LSS
Caption: Supplementary Table 1

Genes (58): MBNL2 MBD6 MCRS1 ME2 MCTP2 MDH2 MAX MCF2L2 MBTPS1 MBD3 MCUR1 MBIP MCMBP MCFD2 MCU MDM2 MCM9 MBD1 MDH1 MCM3AP MDK MBNL3 MAZ MAVS MCM3 MCCC1 SAXO6 MCTP1 MCPH1 MBOAT7 MCTS1 MCM10 MBOAT2 MCEE MDC1 ME1 MCOLN3 MCF2L MC1R MCM2 MAU2 MDN1 MATN3 MCL1 MDGA1 MDM4 MBP MBD4 MBD2 MCM4 MATN2 MCOLN1 MCC MBLAC1 MBNL1 MCM7 MCM6 MCAT
Column: j_biol-2022-0528-S1.pdf-95-MATK
Caption: Supplementary Table 1

Genes (58): MED11 MED12 MED13 MED30 MEIS3 MED17 METTL5 MEDAG MEST MEN1 MED1 METRNL MED10 MEF2D MED20 MED25 MED26 MEF2A MED16 MED9 MEGF8 MEOX1 MEIG1 MEIS2 MEGF9 METRN MEOX2 MED6 MET MED24 MEF2C METAP1D MED21 METTL21A METAP2 METTL3 MEAF6 MED15 MEPCE MED28 METTL14 MESP1 MED23 METTL23 METTL16 MERTK MEP1B METTL15 MECR METAP1 MED22 MED4 MED29 METTL22 MED7 MEP1A MED8 MED19
Column: j_biol-2022-0528-S1.pdf-96-MEA1
Caption: Supplementary Table 1

Genes (58): MICU1 MGAT1 MIEF1 MGST2 MFAP3 MIA MEX3C MID1IP1 MFSD12 MGAT2 SLC33A2 MIEN1 SLC67A2 MICB MICAL2 MFN2 SLC61A1 METTL9 MFSD8 MFAP1 MID2 MGAT3 MFHAS1 MGST3 MID1 MGME1 MIER1 MFSD2A MFSD6L MGA MGAT5 TMT1A MICA MFSD6 TMT1B MGRN1 MGAT4A MIA3 MFAP5 MFAP4 MIB2 MICU2 MFSD1 MGLL MICALL1 MGAT4B MGP MFAP2 SLC75A1 MFN1 MICALL2 MEX3B MGMT MIDN MFNG MGAT5B MICAL1 MIB1
Column: j_biol-2022-0528-S1.pdf-97-METTL6
Caption: Supplementary Table 1

Genes (58): MISP MMP1 MLXIPL MLXIP MIS18BP1 MMAB MLNR MMP23B MMP24 MIF4GD MKNK2 MLYCD MMP17 MMP2 MLPH MMP12 MLF2 MMACHC MKX MMP28 MKLN1 MMP15 MMP11 MMD MMP19 MLLT6 MIOS MMP10 MIIP MLKL MME MMP7 MMP3 MLST8 MMADHC MLLT11 MKI67 MLN MIPEP MLH3 MLX MLLT10 MKNK1 MKRN1 MIOX MLEC MINPP1 MIF MLH1 MIER3 MLF1 MMGT1 MINK1 MLLT1 MITD1 MKRN2 MKKS MMAA
Column: j_biol-2022-0528-S1.pdf-98-MIER2
Caption: Supplementary Table 1

Genes (58): MRPL17 MRPL43 MRPL50 MRPL30 MRPL32 MRPL22 MRPL21 MRPL27 MROH7 MRM1 MRPL41 MRPL14 MRPL38 MRPL36 MRPL33 MRPL53 MRPL2 MRPL9 MRGPRF MRPL46 MRPS12 MRPL57 MRPL55 MRPL4 MRPL40 MRPL1 MRPL16 MRPL44 MRPL19 MRPL48 MRPL35 MRPL45 MRFAP1 MRPL49 MRPL15 MRPL11 MRPL23 MRPL28 MRPS11 MRPL18 MRFAP1L1 MRPL13 MRPL52 MRGBP MRPL10 MRPL37 MRPL20 MRAS MRPL42 MRPL51 MRPL24 MRPL12 MRPL39 MRPL34 MRPS14 MRPL54 MRPS10 MREG
Column: j_biol-2022-0528-S1.pdf-100-MR1
Caption: Supplementary Table 1

Genes (58): MSANTD4 MRPS30 KGD4 MSN MSX1 MS4A8 MRPS21 IRAG1 MRPS18A MRPS34 MSI1 MSR1 MT1E MRTO4 MRPS9 MRPS2 MRPS26 MSH5 MRS2 MSRB3 MT1G MRPS7 MRPS33 MSC MSMB MT1H MRPS27 MRPS5 MS4A7 MS4A2 MRPS35 MT1F MT1M MRPS24 MRPS28 MRPS17 MRPS16 MSRA MRRF MRPS6 MRPS22 MRPS23 MRPS31 MSMO1 MSI2 MS4A6A MSRB1 MRPS18B MST1R MSANTD3 MSL2 MSH6 MSH2 MSH3 MSL3 MSLN MSS51 MSRB2
Column: j_biol-2022-0528-S1.pdf-101-MRPS15
Caption: Supplementary Table 1

Genes (58): MTHFD2 MTA2 MTCL1 MTDH MTUS1 MUL1 MTCH1 MTMR2 MTRF1 MTFMT MTMR9 MTIF3 MTTP MUC2 MTHFS MTMR3 MTURN MTFR2 MTHFD1L MUSTN1 MTSS1 MTHFD1 MTA3 MTG2 MTMR6 MTHFR MTBP MTMR4 MUC16 MTRF1L MTCH2 MTHFD2L MTG1 MUSK MTMR12 MUS81 MTO1 MTFR1 MUC20 MTX3 MTPAP MTX1 MTMR14 MUC13 MTAP MUC17 MTHFSD MTM1 MTERF3 MTF1 MTIF2 MUC1 MTA1 MTRR MTOR MTR MTUS2 MTMR11
Column: j_biol-2022-0528-S1.pdf-102-MT1X
Caption: Supplementary Table 1

Genes (58): MYO1B MYL9 MYL6B MYD88 MVB12B MYLIP MYO10 MXD4 MYCBP2 MYL12B MYO1A MYBBP1A MYL6 MYO1F MYO1D MVP MYBPC2 MYO1C MYBPH MYC MYL12A MYCN MYCBP MVD MYADM MYO6 MVK MYH14 MYLK2 MXRA8 MX2 MYH13 MYLK MYO5C MYO15A MYH7B MYO18A MYEOV MYLK4 MYO1E MYH11 MYH9 MYB MYH6 MYO5A MXRA7 MYH10 MYDGF MX1 MYO5B MXRA5 MYH3 MYL5 MVB12A MXD3 MXD1 MYNN MYO1G
Column: j_biol-2022-0528-S1.pdf-103-MUTYH
Caption: Supplementary Table 1

Genes (58): NBPF1 NCOA1 NAT9 NCK2 NCF4 NATD1 NCOR1 NBPF26 NCBP1 NCSTN NUCLEOLIN NCKAP1 NCAPG2 NCR1 NAT8 NAT10 NAV1 NDFIP1 NCEH1 NDEL1 NCOR2 NCOA6 NAV2 NCOA3 NARS2 NARS1 NCOA5 NCAM2 NCAPD3 NBPF3 NCAPH2 NBR1 NBEA NCDN NBL1 NAT14 NCK1 NCS1 NCBP2 NCAM1 NCF1 NDFIP2 NCKAP1L NCAPD2 NCALD NAT1 NCF2 NDC80 NDC1 NBAS NAT2 NBEAL1 NCOA7 NDE1 NCAPG NCOA2 NCKIPSD NCOA4
Column: j_biol-2022-0528-S1.pdf-105-NARF
Caption: Supplementary Table 1

Genes (58): NDUFAF3 NDUFAF2 NDUFS8 NDUFA11 NECAB2 NDUFA10 NECAP2 NDUFA3 NDUFS7 NDUFV3 NEDD4 NEGR1 COXFA4L2 NDUFAB1 NDUFB2 NDUFB3 NDUFAF6 NDST2 NDRG2 NDP NECAB3 NEDD4L NDUFAF7 NDUFA9 NDUFA12 NDUFV1 NDNF NDUFA5 COXFA4 NDUFB8 NDUFAF5 NDRG3 NDUFS1 NDUFB7 NDUFB6 NEDD1 NDUFB10 NEDD9 NDUFS2 NDUFS5 NDUFC2 NEFL NDUFB11 NDST1 NDUFC1 NDUFB5 NDUFA13 NECAP1 NDUFS3 NDUFV2 NDUFAF4 NDRG1 NDUFA8 NEBL NEFH NDUFS4 NDUFA7 NDUFA1
Column: j_biol-2022-0528-S1.pdf-106-NDN
Caption: Supplementary Table 1

Genes (58): NEURL2 NELFE NEK6 NFYC NEXN NGLY1 NEMF NF1 NEK1 NFIL3 NFKBIE NFYB NGB NEO1 NFASC NFX1 NELFA NGDN NFKBIL1 NFE2 NFKBIZ NGEF NFIX NFATC2IP NFKB1 NFIA NET1 NEU3 NELFCD NES NEK4 NEK3 NFE2L2 NEK2 NEIL2 NFYA NFE2L1 NETO2 NFKBIB NFU1 NEK11 NEU4 NENF NFXL1 NFATC2 NFE2L3 NFS1 NEK7 NFIB NELL1 NEU1 NFIC NFKB2 NFATC4 NELFB NFATC1 NFRKB NF2
Column: j_biol-2022-0528-S1.pdf-107-NEIL1
Caption: Supplementary Table 1

Genes (58): NPC1 NOB1 NONO NOP2 NOTUM NOP14 NMUR2 NOVA2 NOP10 NMRAL1 NMNAT3 NOP9 NOD2 NOSTRIN NOL10 NMU NOA1 NOS1AP NOTCH1 NNMT NPAS4 NOP16 NOC4L NOC2L NOS1 NOXA1 NOL9 NPAT NOLC1 NOMO1 NOSIP NOD1 NNAT NOTCH3 NPAS1 NOL8 NOX1 NOC3L NPC2 NNT NOL7 NMRK1 NOL6 NPEPL1 NPDC1 NOP58 NOS3 NOTCH4 NOX4 NMUR1 NPAS2 NOP56 NODAL NOL11 NMT1 NOL12 NOVA1 NMI
Column: j_biol-2022-0528-S1.pdf-109-NME7
Caption: Supplementary Table 1

Genes (58): NPHP4 NPY4R NRK NRF1 NRM NRDE2 NPTXR NR2C2 NR0B2 NRXN3 NR2F2 NRTN NRSN1 NR2C1 NR5A2 NPM1 NRIP3 NR6A1 NPNT NPIPB15 NPR2 NR1D1 NRXN2 NPRL2 NPIPA1 NRROS NR4A2 NREP NRSN2 NRP2 NRG4 NPM3 NRBP2 NRBP1 NR2F6 NPLOC4 NPHP1 NPTN NRXN1 NR2C2AP NPL NR4A1 NPY NRGN NPTX2 NRAS NR2E3 NR2F1 NRIP2 NPFF NR3C1 NRG1 NQO2 NPHP3 NRP1 NRIP1 NQO1 NR1D2
Column: j_biol-2022-0528-S1.pdf-110-NPEPPS
Caption: Supplementary Table 1

Genes (58): NSMCE2 NUDT10 NT5DC2 NUDT16L1 NT5DC1 NTPCR NUDT16 NUCB2 NTHL1 NUDC NUCKS1 NSD1 NSUN5 NUDT12 NUDT2 NTRK1 NT5C2 NSF NUDT21 NUCB1 NSUN4 NTAN1 NTMT1 NSMAF NUAK2 NUDT14 NT5DC3 NSDHL NUDCD3 NT5C3A NTM NSUN2 NUDT18 NSUN6 NSMCE4A NSMCE1 NT5C NSFL1C NUDT1 NT5C3B NTN1 NUBP1 NUDT15 NTNG2 NTRK2 NUDT11 NUB1 NSUN7 NSMF NUBPL NUAK1 NTN5 NTSR1 NSL1 NTF3 NT5E NT5M NTN4
Column: j_biol-2022-0528-S1.pdf-111-NSA2
Caption: Supplementary Table 1

Genes (58): NUP214 NUDT5 NXPE3 NUS1 NUMA1 NUP85 NUP62CL NUMB OCEL1 NUP50 NUP37 OAS1 ODC1 OAZ1 NUP98 OCIAD1 NVL CIMAP1B NXT1 OAT NUDT4 NUP62 OCIAD2 NXF3 NXF1 NUP160 OARD1 NUP88 OAS2 NUDT3 NUDT9 NUP43 OBSCN NUP54 NXN NUP133 ODF2L ODF2 NUP35 NUP107 NUPR1 NUP153 NUP155 NUP210 OASL NUP188 NUP205 ODAM OCRL OAF OCLN NXNL1 NUF2 NUFIP2 NUP93 NUP42 NUSAP1 NXT2
Column: j_biol-2022-0528-S1.pdf-112-NUDT22
Caption: Supplementary Table 1

Genes (58): OGFOD3 OLFM4 OMP ORC4 OSBPL11 OSBPL1A OSBPL6 OLFML2A ORMDL1 OSBPL5 OGFR OPLAH OR6B1 OSBPL10 OPN3 ORC6 OPA3 OLFML1 OSBPL2 OGFOD1 OR4F16 OPA1 OSBPL8 OPTN OGG1 OGDH ORC3 ORAI1 OLR1 OGFOD2 OMD CIMAP1D ODF4 ORMDL2 OR2H2 ORAI3 OGFRL1 ORC1 ORC2 OSCP1 OFD1 OLFM1 OIP5 OSCAR ORM2 OGT OPCML OSBP OLFML3 OSBPL3 OLFML2B OR2A4 ONECUT2 OMA1 ORM1 OR51E1 OS9 OSBP2
Column: j_biol-2022-0528-S1.pdf-113-ODF3L1
Caption: Supplementary Table 1

Genes (58): PABPN1 OTP P4HA2 OTULIN OSGEP OTUD4 OXSR1 P3H4 OXER1 OXR1 OSR1 OXSM PA2G4 PACRG OTUD6B OXNAD1 P3H2 OXLD1 OSTM1 OVOL1 OXCT1 PACS1 OXCT2 OSGIN2 PABPC1 P2RY13 P2RX1 OSM OSTC P2RY11 P2RX4 OTOGL P2RY6 PAAF1 P2RY8 OXT OVGP1 OVOL2 OXA1L P4HA1 P3H3 OXTR PABPC4 P4HTM PACRGL OSTF1 OSR2 OSMR OSGIN1 OTUD5 OTC P2RX7 P3H1 PABPC5 P2RY1 P2RX5 OTUB1 P2RY10
Column: j_biol-2022-0528-S1.pdf-114-OSER1
Caption: Supplementary Table 1

Genes (58): PAFAH1B2 PAICS PALLD PARK7 PAPSS1 PALM2AKAP2 PANK3 PAK2 PAFAH1B3 PANK1 PANX2 PAQR8 PAIP1 PAN3 PANX1 PAN2 PALB2 PACSIN1 PAK1 PARP11 PAF1 PAPOLB PAQR4 PARD3B PAFAH2 PAQR7 PAK6 PAPOLG PAQR3 PAOX PAPLN PAPPA PARG PAG1 PARD3 PACSIN2 PARL PARM1 PADI4 PARD6G PARD6B PAPSS2 PAK1IP1 PARN PALM PAM PANK2 PAFAH1B1 PARD6A PARP10 PAK4 PALD1 PANK4 PAIP2 PAM16 PAPOLA PAMR1 PAEP
Column: j_biol-2022-0528-S1.pdf-115-PACS2
Caption: Supplementary Table 1

Genes (58): PARP16 PCDH12 PARP14 PARVB PBX3 PCGF6 PASK PARP6 PCK2 PCM1 PCGF2 PBDC1 PCOLCE2 PCNP PBLD PCCA PCDH7 PCNT PCBP3 PASD1 PBX1 PBXIP1 PAX4 PAXIP1 PCID2 PCBP4 PCBD1 PBRM1 PCGF1 PCED1B PARP3 PAX5 PCMTD1 PARP4 PCBP1 PARVG PCSK1N PCMT1 PCBP2 PCP4 PARS2 PBX4 PBX2 PCDH19 PARP2 PAXBP1 PCDH18 PCCB PCIF1 PATL1 PCGF5 PBK PCED1A PCMTD2 PCDH9 PC PARP15 PCDH17
Column: j_biol-2022-0528-S1.pdf-116-PARP12
Caption: Supplementary Table 1

Genes (58): PCSK7 PDE12 PDCD4 PDPK1 PDGFRA PDCD2L PDE6D PDCD10 PDE5A PDK3 PDIA3 PDE8A PDE4B PDE3A PDLIM7 PDE10A PDK2 PDIA5 PDGFRB PDE7B PDPN PCSK6 PDCL PDCD6 PDGFA PDK4 PDGFD PDGFC PDE1B PDLIM5 PDHA1 PDE9A PDLIM1 PDGFB PDCL3 PCTP PDE4C PDP1 PDIK1L PDILT PDE1A PDLIM3 PDCD7 PDE7A PDHX PDE4DIP PDE8B PDK1 PDHB PDIA6 PDCD2 PDCD5 PDLIM2 PDE2A PDGFRL PDIA4 PDE4D PDE3B
Column: j_biol-2022-0528-S1.pdf-117-PCSK4
Caption: Supplementary Table 1

Genes (58): PEX1 PFKFB2 PELP1 PEX5 PDZK1IP1 PFKM PDRG1 PEX10 NHERF4 PEG10 PFDN1 PFKP PFDN6 PELI1 PDXDC1 PEX14 PDXP PEBP4 PEX26 PFDN4 PEX7 PEAR1 PDS5A PEX6 PEX11G PDZD2 PELI2 PFKFB3 PEPD PEBP1 PDZRN4 PFKL PENK PDSS2 PFDN5 PEX11A PELO PEX11B PDZD8 PERP PDZD7 PEA15 PFKFB1 PER2 PEX3 PEX19 PDS5B PEF1 PEX16 PDZD4 PDXK PDX1 PEX2 PECAM1 PECR PES1 PFAS PELI3
Column: j_biol-2022-0528-S1.pdf-118-PDPR
Caption: Supplementary Table 1

Genes (58): PGM2 PHACTR2 PHLDA3 PGAP3 PHF8 PGD PHF7 PHF13 PHF11 PGP PGM5 PHACTR3 PHF23 PHF10 PHKA2 PHF19 PHB1 PGM3 PGAM1 PGAP1 PGC PGM1 PHACTR1 PHACTR4 PHKA1 PHF5A PGK1 PGS1 PHLDA1 PHLPP2 PHLDB1 PGAP2 PHC2 PGGT1B PHF21A PHF12 PHC1 PHC3 PHF3 PHGDH PHLDA2 PHKB PGF PGBD2 PHIP PGPEP1 PHF20 PHKG2 PHF1 PHB2 PGA3 PGAM5 PHF2 PHF20L1 PGRMC1 PGBD5 PHLPP1 PGRMC2
Column: j_biol-2022-0528-S1.pdf-119-PFN1
Caption: Supplementary Table 1

Genes (58): PI4K2B PIGU PIGO PIK3R4 PIDD1 PIGT PIGN PI3 PIGR PIH1D1 PI16 PIGC PIK3CG PIGH PIK3C2B PHYHIPL PI4KA PIGW PHTF1 PIAS2 PIAS4 PIGZ PIGM PIK3C2G PIK3CD PIANP PIK3IP1 PIGV PICALM PIGS PIK3CB PIGB PIEZO2 PIAS3 PIK3CA PHYH PIGA PHTF2 PIK3R1 PIK3C3 PID1 PIGF PI4K2A PIBF1 PIK3C2A PIEZO1 PIGP PIK3R2 PIGX PIGL PI15 PIF1 PIAS1 PICK1 PIGQ PI4KB PIGK PHYKPL
Column: j_biol-2022-0528-S1.pdf-120-PHRF1
Caption: Supplementary Table 1

Genes (58): PISD PINX1 PIM2 PKN3 PITHD1 PLA2G4B PLAAT3 PIKFYVE PITX1 PIP5K1A PLA2G12A PKIG PLA2G4C PIWIL2 PIP5KL1 PKP4 PKIA PIP4K2C PIM3 PKN2 PILRA PIN1 PKDCC PIPOX PKP3 PKD1 PLA2G2F PKM PITPNM1 PITPNC1 PIK3R6 PIP5K1B PIR PKP2 PKNOX1 PKD1L1 PIN4 PILRB PJA1 PJA2 PIP4K2B PLA2G4A PIP5K1C PITPNB PLA1A PLA2G2D PINK1 PITPNM2 PIWIL4 PITPNA PLA2G12B PIM1 PLA2G2A PKMYT1 PKNOX2 PITRM1 PLA2G10 PLA2G15
Column: j_biol-2022-0528-S1.pdf-121-PIK3R5
Caption: Supplementary Table 1

Genes (58): PLEK PLEKHG5 PLA2R1 PLCD3 PLCD1 PLCB2 PLEKHG4 PLEKHA5 PLCXD1 PLCB1 PLEKHA1 PLCH2 PLD3 PLAT PLEKHG3 PLBD1 PLEK2 PLBD2 PLA2G5 PLD5 PLEKHA7 PLCL2 PLCH1 PLEKHN1 PLAU PLEKHA3 PLCB3 PLEKHM1 PLEKHF2 PLCG2 PLEKHH2 PLEKHG6 PLAC8L1 PLEKHM3 PLD6 PLEKHA6 PLD4 PLAC9 PLAUR PLEKHF1 PLAG1 PLEC PLB1 PLCD4 PLEKHH1 PLAC8 PLAGL1 PLEKHH3 PLA2G7 PLEKHB1 PLEKHG2 PLCG1 PLD1 PLCE1 PLAGL2 PLD2 PLEKHG1 PLAA
Column: j_biol-2022-0528-S1.pdf-122-PLA2G4F
Caption: Supplementary Table 1

Genes (58): PLIN3 PNP PLN PLLP PNKD PNPO PLOD1 PLEKHS1 PLK4 PMPCB PNMA6A PNMA3 PNOC PMP22 PNN PNKP PLXNB3 PLGRKT PNO1 PMM2 PLK1 PLIN5 PMEL PLRG1 PLIN1 PM20D2 PLSCR1 PMPCA PLOD3 PLEKHO2 PLS1 PLSCR4 PMVK PMAIP1 PNPLA2 PNISR PLK3 PLXNA4 PLXNB1 PLXNA1 PNMA1 PLIN2 PNCK PLTP PMEPA1 PLXNA3 PM20D1 PNLIPRP1 PLXNC1 PML PNPLA8 PMM1 PMS1 PLS3 PLP2 PLXDC2 PLVAP PMS2
Column: j_biol-2022-0528-S1.pdf-123-PLEKHO1
Caption: Supplementary Table 1

Genes (58): POLD1 POC1A POLR2H POLR2G POLR3B POLR2F POGLUT1 POLR1D POGK POLI POLR3F POLR3D POLR2B POM121L12 POLD3 POLDIP2 POLG2 POLR2C POLG PNRC1 POC5 POLN POMGNT2 POLA2 POFUT1 POLK POFUT2 POLR2I POLE4 POLDIP3 POLR2L POLB POLM PODN POLR1E PNRC2 POLE3 POLE POLR2K PODXL2 POMGNT1 POLR3GL POGZ POM121 POLR2J2 POLR2A POLR1A POLR3A POLR3C POLR2J POLQ POLR3H POLR2D POLL POLR1C POLR3K POLD4 POLA1
Column: j_biol-2022-0528-S1.pdf-124-PNPT1
Caption: Supplementary Table 1

Genes (58): POSTN PPIL1 POP4 POU4F1 POMZP3 POT1 PPIF POP7 POMT1 PPDPF POU2AF1 PPFIA1 PPIB PPFIA2 PPM1A PPA2 PPFIBP1 PPID PPIA PPCDC POU5F2 PPAN PPIE PON1 POPDC2 POU2F2 PPM1J PPIH PPIG POP1 PPM1B POMT2 PPA1 POU6F2 PON3 PPARGC1A PPIP5K1 PPIL2 PON2 PPM1G PPARGC1B PPCS POR PPIL3 PPAT POU5F1 POP5 PPARD PPM1F PPARG PPARA POU2F1 PPL PPHLN1 PPFIBP2 PPIL6 PPIC PPFIA4
Column: j_biol-2022-0528-S1.pdf-125-POMK
Caption: Supplementary Table 1

Genes (58): PPP3CB PPME1 PPP1R7 PPP1R3B PPP2R5D PPP1R1B PPP4R1 PPP6R1 PPP1R2 PPP2R2D PPP2R3B PPP1CA PPP1R15B PPP3R1 PPP1R1A PPP1R14C PPP1R9A PPP1R16B PPP2R2B PPP1R3D PPP3CC PPP2R1B PPP1R14D PPP1R12C PPP1R13B PPP1R3F PPP1R26 PPP1R10 PPP1R3C PPP1R16A PPP4R2 PPP2R3A PPP2R5B PPP3CA PPP2R5E PPP2R5C PPP1R15A PPP1R13L PPP2CB PPM1L PPP1R9B PPP2R2A PPP1R21 PPP2R3C PPOX PPP1R8 PPP2R1A PPP1CB PPP6C PPP1R14A PPP1R11 PPP2CA PPP1CC PPP1R35 PPM1M PPP1R14B PPP1R12B PPP2R5A
Column: j_biol-2022-0528-S1.pdf-126-PPM1K
Caption: Supplementary Table 1

Paper: PMC10350897 (part 2 of 3)
